Paper: PMC2704912
Source: Rummagene, which extracts columns of genes from supplementary tables. Genes are given as human symbols even where the study used another organism, and not in the table's order.

Column: mv-v15-1294.nxml--Primer
Genes (5): GAPDH, KRT3, KRT19, ABCG2, KRT15
